Paper: PMC10910863
Gene lists read by software from the paper's tables and supplementary files (Rummagene). Names were converted to human gene symbols, whatever the organism studied; row order is not kept.

Column: 40104_2023_986_MOESM2_ESM.docx-0-Gene_name
Genes (24): CAPN6, SPI1, ATP2B2, CALB1, NRG1, SLC8A1, SLC8A3, SLC26A9, ITGB2, CLCN5, BCL2L14, SYK, ITPR1, BGLAP, CARD11, NCKAP1L, CA2, CD3E, SLC4A4, SPP1, ATP2A2, MZB1, PTPRC, ATP2B1

Column: 40104_2023_986_MOESM4_ESM.xlsx-Initiation_stage-gene_name
Genes (103): CARD11, FES, CD3D, GPC5, IL2RB, IGLL1, PLAU, C1QB, ADAM33, PKIB, EVI2A, IFI30, IRF4, SLC24A4, SYK, PCYOX1L, CD244, GJA5, CCNI2, RNASE6, EVC, MAFB, EDAR, TGM4, CYBB, ABCG4, VAV2, TIPE1, JAML, EXOC3L4, IL2RG, TBX21, SH3BP1, BCO1, WDFY4, ZNF831, WNT5A, CCR5, LCP1, ITGB2, CD74, CTSA, KCNK17, E2F8, CCR2, MPEG1, MYO1F, NCKAP1L, LAPTM5, SPI1, SIGLEC1, CD3E, RMI2, ARHGAP15, CSF1R, FAM78A, SLC46A2, MYO1A, TNFRSF13B, PAQR7, RCSD1, CSF2RB, DENND5B, SASH3, BCL2L14, HPSE, BTLA, MGP, DOK2, HPS5, CD48, CYTH4, CCNB2, INPPL1, SHH, SLC26A4, EDN2, DOCK2, ASS1, RAB17, FCHSD1, CD226, IKZF1, FMNL1, NRG1, BLVRA, PTPRC, CLEC17A, UBASH3B, TMEM273, NFKBIA, P2RY6, MZB1, GRAP, ARHGAP30, HCLS1, IKZF3, GPR174, ARHGAP45, C1QA, JCHAIN, RAC2, PRKCB

Column: 40104_2023_986_MOESM6_ESM.docx-0-Gene
Genes (18): CD3E, SYK, CARD11, IL2RB, SLC24A4, TIPE1, BCL2L14, LCP1, C1QB, IKZF1, NFKBIA, EDN2, NCKAP1L, HCLS1, C1QA, MGP, UBASH3B, PRKCB
